Gene lists read by software from the paper's tables and supplementary files (Rummagene). Names were converted to human gene symbols, whatever the organism studied; row order is not kept.

Genes (6): ACAN COL10A1 COL1A1 COL2A1 GAPDH SOX9
Column: ADHM-15-0-s002.docx-0-Gene

Genes (76): ACVR2A AREG BMP2 BMP6 BMPR2 CCN1 CCN2 CDH11 CHRD COL11A1 COL2A1 COL6A1 CSF1 CSGALNACT1 CYP24A1 DHRS3 DKK1 FASN FBN2 FGFR2 FGFR3 FHL2 FOXC1 FSTL3 GDPD2 IBSP ID1 IFT80 IGFBP3 IHH IL6 IL6ST INTU ITGA11 JUNB KREMEN1 LEP LRP4 LRP5 MGP MMP13 NOG NPNT OSR1 PENK PHEX PHOSPHO1 PKDCC PTGER4 PTH1R PTHLH RANBP3L RASSF2 RBPJ S1PR1 SEMA7A SFRP1 SLC8A1 SMAD3 SMAD6 SMOC1 SNAI1 SORT1 SOX9 SP7 SPP1 STC1 TEK TGFB3 TNFSF11 TUFT1 TWIST2 VCAN WNT11 WNT5A WNT7B
Column: ADHM-15-0-s002.docx-1-Gene

Genes (1525): AADAC AASS ABCA1 ABCA5 ABCA7 ABCA8 ABCC2 ABCG1 ABHD14A ABI3BP ABLIM1 ABTB3 ACADVL ACAN ACAP3 ACE ACER2 ACKR3 ACSM3 ACTA2 ACTC1 ACTG2 ACVR2A ACVRL1 ADA ADAM10 ADAM33 ADAMTS16 ADAMTS6 ADAMTSL1 ADAMTSL2 ADAMTSL3 ADAMTSL5 ADARB1 ADAT3 ADGRA2 ADGRG1 ADISSP ADM ADORA1 ADPRHL1 ADRA2A AFAP1L1 AFF3 AGRN AGT AICDA AIM2 AJUBA AK1 AK5 AKAP12 AKAP5 AKAP6 AKAP7 AKR1B1 AKR1B10 AKR1B15 AKR1C1 AKR1C2 ALCAM ALDH16A1 ALDH3A1 ALG3 AMDHD1 AMIGO2 AMN AMZ1 ANGPT4 ANGPTL4 ANGPTL7 ANK1 ANK3 ANKEF1 ANKRD1 ANKRD12 ANKRD13A ANKRD30B ANKRD33 ANKRD33B ANKRD36B ANKRD44 ANKRD61 ANO2 ANPEP ANTXR1 ANTXR2 ANXA10 ANXA3 AOC2 AOC3 AOX1 APBB2 APCDD1L APELA APLN APLNR APOE APOL3 APOL4 APOL6 APOO APRT AQP1 ARC AREG ARFGEF3 ARHGAP18 ARHGAP30 ARHGAP42 ARHGAP44 ARHGAP5 ARHGEF10 ARHGEF19 ARHGEF3 ARHGEF37 ARL17A ARL4A ARNT2 ARRDC4 ARSI ARSL ARVCF ASB16 ASB5 ASGR1 ASNS ASPHD1 ATAD2 ATAD3A ATAD3B ATP10A ATP10D ATP13A1 ATP13A3 ATP1B3 ATP2B1 ATP8B1 ATP8B3 B3GALNT1 B3GALT2 B4GALNT4 BAALC BACE2 BACH1 BARD1 BCL7A BDNF BEGAIN BEND7 BFSP1 BHLHE41 BMF BMP2 BMP6 BMPER BMPR2 BNC1 BOP1 BPIFB4 BRCA1 BST1 BTAF1 BZW2 C11orf96 C1QL1 C1QTNF1 C1QTNF3 C1orf198 C3 C3orf80 C5orf46 C8B C8orf88 CA9 CACNA1G CACNA1H CACNA2D3 CACNB4 CADM1 CALB2 CALD1 CALY CAMK2A CAMK2N1 CAND2 CAP2 CAPG CAPS CAPS2 CAVIN4 CCBE1 CCDC138 CCDC144A CCDC157 CCDC187 CCDC3 CCDC33 CCDC50 CCDC86 CCL20 CCN1 CCN2 CCN3 CCN4 CCND2 CCR4 CCSER2 CD160 CD200 CD24 CD274 CD276 CD300C CD320 CD74 CD83 CD9 CDA CDH1 CDH11 CDH15 CDH23 CDK15 CDK5 CDKN1C CDKN2B CDNF CDO1 CDX1 CELSR1 CELSR2 CEMIP CEMIP2 CENPX CFAP69 CGB3 CGB5 CGNL1 CH25H CHDH CHI3L1 CHI3L2 CHL1 CHRD CHRNA7 CHRNA9 CHST1 CHST6 CHST8 CILP CILP2 CIMAP1D CIT CKS2 CLCN2 CLDN1 CLDN4 CLDND2 CLEC12A CLEC12B CLEC1B CLEC2B CLEC2D CLIC4 CLSTN2 CLTCL1 CLU CMTM4 CMTM8 CMYA5 CNKSR2 CNN1 CNTN1 CNTN3 CNTNAP1 CNTNAP2 COBLL1 COL11A1 COL12A1 COL15A1 COL18A1 COL22A1 COL26A1 COL2A1 COL4A1 COL4A3 COL4A4 COL5A3 COL6A1 COL6A2 COL7A1 COL8A1 COL8A2 COL9A2 COLEC12 COMTD1 COPS8 COQ8A CORIN COTL1 COX16 COXFA4L3 CPED1 CPNE9 CPPED1 CPT1A CPXM2 CRACDL CRACR2A CREB5 CREG2 CRIM1 CRTAC1 CRTAM CRYBG1 CRYGS CSF1 CSGALNACT1 CSRP1 CST2 CST6 CTLA4 CTSC CTSW CTU1 CX3CL1 CXCL13 CXCL14 CXCL16 CXCL8 CYB561 CYBA CYP24A1 CYP26A1 CYTH4 CYTL1 DAAM2 DAPK1 DBNDD1 DCLK2 DDAH1 DDX39A DDX54 DEGS2 DEK DENND2A DEUP1 DGKH DGKI DHRS3 DHRS4L2 DIAPH3 DIO1 DIPK2A DKK1 DKK2 DLC1 DLG2 DMD DNAJC12 DNM1 DOC2B DOCK5 DOCK9 DOK6 DOP1A DPEP1 DPYSL4 DRAM1 DRC11 DRD4 DSC2 DSEL DSG2 DSG3 DSG4 DSP DTX4 DUSP1 DUSP2 DUSP4 DUSP6 DUSP8 DYNC1I1 DYNLT2 DYSF ECH1 ECM2 EDIL3 EDN2 EEF1AKMT4 EFHD1 EGFLAM EGLN3 EGR1 EGR3 EIF3CL EIF5A EIF5A2 ELFN1 ELFN2 ELMOD1 ELN ELOVL2 EME2 EMILIN2 EMP3 ENC1 ENOX1 ENPP2 EPB41L4B EPG5 EPGN EPHA4 EPHA5 EPHB1 EPHX1 EPHX2 EPSTI1 ERF ERFE ERG ERMN ESPNL ESYT3 ETFB ETNK2 ETS1 ETV1 EXOSC5 EXTL1 F2R F2RL2 F3 FAAH FABP3 FABP5 FADS2 FAHD2B FAM111A FAM131B FAM153A FAM167A FAM171B FAM180A FAM216B FAM43B FASN FBLN5 FBLN7 FBN1 FBN2 FBXL22 FBXO2 FBXO41 FEM1B FER1L5 FER1L6 FERMT1 FERMT2 FGD3 FGD6 FGF14 FGF2 FGF5 FGF7 FGFR2 FGFR3 FGFRL1 FHL1 FHL2 FHOD1 FIBCD1 FIBIN FILIP1L FKBP11 FLG FLRT3 FMN2 FMO1 FNBP1 FNDC5 FNIP2 FOS FOSB FOXC1 FOXD4L1 FOXN2 FOXN3 FOXO1 FRAS1 FRAT1 FRMD4B FRMPD4 FRRS1L FRY FRZB FSCN2 FSD1 FSTL1 FSTL3 FXYD5 FZD4 FZD8 G0S2 G6PD GABRA3 GABRE GADD45B GALM GALNT16 GALNT3 GALNT6 GALNT9 GAP43 GARRE1 GAS6 GBP1 GCH1 GCLC GCNT3 GDF6 GDNF GDPD2 GFAP GFPT2 GFRA1 GFUS GIPR GJA5 GJB5 GLIPR1 GLRB GLS GNB4 GNG2 GNG4 GNG7 GOLGA6L10 GOLGA6L9 GOLGA7B GOLGA8H GOLGA8J GOLGA8M GOLGA8N GOLGA8O GOLGA8Q GOLGA8R GOLM1 GPAT3 GPC4 GPCPD1 GPER1 GPR17 GPR176 GPR183 GPRC5B GPRC5C GPX1 GPX4 GRAMD2B GREM2 GRIA1 GRIK2 GRIK4 GSC GSTM5 GUCY1A1 GUCY1B1 GXYLT2 H1-2 H2AC6 H2BC11 H2BC12 H2BC21 H2BC4 H2BC5 H4C8 H4C9 HAAO HACD1 HAPLN1 HAS3 HBEGF HDAC9 HECW1 HEG1 HES2 HEY2 HHIPL2 HID1 HIPK3 HIVEP2 HKDC1 HLA-B HLA-F HM13 HMCN2 HMGA1 HNRNPM HOMER2 HOXA2 HOXA3 HOXA4 HOXA5 HPDL HPS5 HS6ST1 HS6ST2 HSD17B6 HSD3B7 HSPA12B HSPA1A HSPA1B HSPA6 HSPB7 HSPG2 HTR2A HTR7 HTRA1 HTRA3 HYLS1 HYPK IBSP ICAM1 ICAM5 ID1 IFI44L IFNA1 IFT80 IGFBP2 IGFBP3 IGFBP6 IGFBPL1 IGFL2 IGFN1 IHH IL13RA2 IL17D IL1RAP IL31RA IL32 IL34 IL6 IL6ST IL7R INAFM2 INHBB INHBE INMT INSC INSRR INTU IP6K3 IRAG1 IRF5 IRS1 IRS2 ISLR ISYNA1 ITGA10 ITGA11 ITGA3 ITGA9 ITGAV ITGB1 ITGB2 ITGB8 ITIH3 ITIH5 ITPKA JAM2 JPH2 JPH3 JUNB JUP KCNAB1 KCND3 KCNE1 KCNE4 KCNH1 KCNJ15 KCNJ2 KCNK1 KCNK12 KCNK3 KCNMB1 KCNMB4 KCNN4 KCNS3 KCNT2 KCTD11 KCTD16 KDM1B KDM7A KIAA0040 KIAA0930 KIAA1549 KIAA1549L KIAA1958 KIF13B KIF18A KIF26B KIF5A KIRREL3 KITLG KLF17 KLF5 KLHL11 KLHL17 KLHL30 KLHL31 KLRC2 KREMEN1 KRT14 KRT16 KRT17 KRT34 KRT75 KRT79 KRT86 KSR1 KY KYNU LAMA1 LAMA2 LAMB3 LAMC1 LAMC2 LATS2 LBHD1 LDB3 LDLRAD2 LDLRAD4 LEFTY2 LEP LEPR LETM2 LGMN LGR6 LHX9 LIF LIFR LIMA1 LIMCH1 LIMS2 LIN7A LIPC LIPG LITAF LMO2 LMO7 LMOD1 LOC122539214 LOXL1 LOXL2 LOXL4 LPO LRATD2 LRFN4 LRP4 LRP5 LRRC17 LRRC32 LRRC45 LRRC61 LRRK2 LRRN3 LSAMP LSM11 LSMEM1 LY6E LYPD1 LYPD6B LYSMD2 MACROD2 MACROH2A2 MAD1L1 MAFF MAGED4B MAGEL2 MAGI2 MALL MAMDC2 MAML3 MAMLD1 MAOA MAOB MAP2K6 MAP3K1 MAP3K5 MAP3K7CL MAP3K8 MAPK15 MAPK8IP1 MARCHF4 MARVELD3 MASP1 MATCAP2 MATN3 MATR3 MBP MCAM MCHR1 MCTP1 MDFI MDGA1 MDK MED13L MEGF10 MEGF6 MELTF MEST MET METRN METTL27 MFAP5 MGARP MGAT3 MGP MGST1 MICAL3 MICALL2 MID1IP1 MILR1 MINDY2 MKI67 MKX MLPH MME MMP10 MMP11 MMP13 MMP24 MMP3 MNDA MOSPD2 MOXD1 MPDZ MPP7 MPV17L MPZL3 MRAS MRPL12 MT1E MT1F MT1G MT1X MTSS2 MXRA5 MYBL1 MYC MYCT1 MYEF2 MYH7B MYL10 MYL4 MYL9 MYLIP MYLK MYO7A MYOCD MYOZ1 MYPN N4BP2L1 NAALADL2 NACAD NALCN NBEAL1 NCAM1 NCR3LG1 NDFIP2 NDNF NDRG4 NDST1 NECTIN4 NEDD4 NEDD9 NEFH NEIL1 NEK7 NES NET1 NEXN NFAT5 NFE2 NFIB NGEF NGF NHSL2 NIBAN1 NIM1K NIPSNAP3B NKD1 NKX3-1 NLGN1 NLRC5 NLRP10 NOC2L NOG NOTUM NOX4 NPAS1 NPAS2 NPNT NPR3 NPTX1 NPTX2 NPTXR NPW NR3C2 NR4A2 NRG1 NRXN3 NTF3 NTM NTNG1 NTRK1 NTRK2 NTRK3 NUAK1 NUAK2 NUDT14 NXPH3 OAF OGFRL1 OLFML1 OPN1SW OPN3 OR10A6 OSBPL8 OSR1 OTOGL OXTR P2RX5 P3H2 PADI1 PADI2 PAG1 PAK3 PAK4 PALM PALMD PAMR1 PANX2 PANX3 PARD3B PASK PBX4 PCDH1 PCDH10 PCDHGC4 PCED1B PCOLCE PCOLCE2 PCSK9 PCYT2 PDE11A PDE1A PDE1C PDE5A PDGFRA PDGFRL PDK4 PDLIM3 PDLIM5 PDZD4 PDZRN4 PEAK1 PECAM1 PENK PERM1 PEX5L PFKFB4 PGA5 PGD PGGHG PHACTR2 PHEX PHF20L1 PHLDA1 PHLDA2 PHLDB2 PHLPP2 PHOSPHO1 PI16 PIEZO2 PIK3AP1 PIK3R3 PIP5KL1 PITX2 PKDCC PKM PKN3 PKNOX2 PLA1A PLA2G4A PLAC9 PLAUR PLCB1 PLCD3 PLCE1 PLEK2 PLEKHA7 PLEKHG3 PLEKHG4 PLEKHH2 PLEKHN1 PLEKHS1 PLN PLPP2 PLPPR4 PLTP PLXDC1 PLXDC2 PLXNA4 PMAIP1 PMCH PNMA8B PNPLA3 PODN POLD2 POSTN POU5F1 PPL PPP1R13L PPP1R14A PPP4R4 PQBP1 PRELP PREX1 PRG4 PRKAA2 PRKAR2B PRKCI PRKG1 PRL PROB1 PROC PROCR PRR36 PRR5L PRRX1 PRSS12 PRSS3 PRTG PRXL2A PSCA PSD PSD2 PSD4 PSG4 PSMB9 PTCH2 PTGDS PTGER2 PTGER4 PTGFR PTGIR PTGIS PTH1R PTHLH PTPRD PTPRG PTPRJ PTPRK PTPRN PTTG1 PTX3 PYCARD PYCR3 QPCT QPRT RAB11FIP1 RAB11FIP2 RAB13 RAB27B RAB3B RAB3IP RAB7B RAC2 RAC3 RAD54L RAET1G RAI14 RAMP1 RANBP3L RAP1GAP2 RAPGEF5 RAPH1 RARB RARG RARRES2 RASA1 RASD1 RASD2 RASEF RASGEF1A RASGRF2 RASGRP2 RASIP1 RASL10B RASSF10 RASSF2 RASSF3 RBM24 RBM47 RBMS3 RBP1 RBPJ RCAN1 RCL1 RCN3 RDH10 RECK RECQL4 REEP6 REPS2 RETREG1 RFX8 RGL3 RGMA RGPD2 RGPD3 RGS13 RGS2 RGS4 RHBDL2 RILP RIMKLB RIMS1 RIN1 RINL RIPK3 RIPOR2 RNF125 RNF144A RNF150 RNF152 RNF169 RNF212 RNF227 RNF38 ROBO2 ROR1 RORA ROS1 RPL22L1 RPP25 RPP40 RPS6KA1 RPS6KA2 RPUSD1 RRAD RRM2 RSPO3 RTKN RTN4RL1 RUMY1 RUNX1T1 S100A10 S100A2 S100A3 S100A4 S1PR1 S1PR3 S1PR5 SAA1 SACK1H SALL1 SAMD12 SAMD4A SAPCD2 SAXO1 SBSN SCARA5 SCARF1 SCD SCG2 SCGB3A2 SCHIP1 SCN8A SCN9A SCRG1 SCT SCUBE2 SCUBE3 SDC1 SDC3 SDK2 SEC11C SEL1L SEL1L3 SELENBP1 SELPLG SEMA3B SEMA3C SEMA3F SEMA4B SEMA5A SEMA7A SEPTIN11 SEPTIN4 SEPTIN9 SERAC1 SERPINA1 SERPINA5 SERPINB7 SERPINB9 SETBP1 SEZ6L2 SFRP1 SGK1 SGPP2 SH2D2A SH3BGRL3 SH3BP1 SH3PXD2A SH3RF3 SHC2 SHC3 SHC4 SHF SHOX SHROOM3 SIGLEC15 SIRPA SKIDA1 SLA SLC12A1 SLC14A1 SLC14A2 SLC16A7 SLC17A7 SLC19A2 SLC1A7 SLC20A1 SLC22A15 SLC22A23 SLC22A3 SLC25A10 SLC25A22 SLC26A6 SLC26A9 SLC28A3 SLC29A1 SLC29A2 SLC29A3 SLC2A12 SLC2A5 SLC30A2 SLC33A2 SLC35E4 SLC35F2 SLC38A1 SLC38A3 SLC38A5 SLC44A3 SLC45A1 SLC46A3 SLC4A11 SLC4A4 SLC4A7 SLC5A12 SLC5A3 SLC6A1 SLC6A17 SLC6A6 SLC6A7 SLC6A9 SLC7A8 SLC8A1 SLCO4C1 SLFNL1 SLIT2 SMAD3 SMAD6 SMAD9 SMCO2 SMIM11 SMIM24 SMIM43 SMIM5 SMOC1 SMOC2 SMOX SNAI1 SNAP25 SNCG SNED1 SNTB1 SNX30 SOCS3 SORBS1 SORT1 SOWAHB SOWAHC SOX12 SOX5 SOX9 SP4 SP6 SP7 SPATC1L SPIN4 SPINK1 SPINT1 SPINT2 SPON2 SPP1 SPR SPRY2 SPTB SPTLC3 SREBF1 SRPX SSPN ST6GALNAC4 ST6GALNAC5 STAB1 STAP2 STARD8 STAT4 STC1 STC2 STK33 STMN1 STMN3 STRA6 STRBP STX1A STXBP5 STXBP6 SURF2 SVEP1 SYDE2 SYNDIG1 SYNE1 SYNE2 SYNM SYNPO2 SYT13 SYT14 SYTL5 TACSTD2 TAF4B TAFA5 TAGLN TAL1 TAT TBC1D12 TBXAS1 TC2N TCEA3 TCF7L1 TDRP TECR TECTB TEK TENM2 TENT5C TES TET1 TFEB TGFA TGFB3 TGFBR2 TGM2 THBS1 THBS2 THEMIS THNSL2 THSD4 TIMP3 TIMP4 TINAGL1 TKT TLCD1 TLE3 TLL1 TLL2 TLR4 TM4SF1 TM4SF20 TM6SF2 TM7SF2 TMEM100 TMEM108 TMEM131L TMEM132B TMEM150C TMEM158 TMEM164 TMEM177 TMEM178A TMEM198 TMEM217 TMEM233 TMEM26 TMEM37 TMEM51 TMEM63C TMEM86A TMEM92 TMIE TMT1A TMT1B TMTC1 TMTC2 TNFRSF11B TNFRSF18 TNFRSF19 TNFRSF21 TNFRSF9 TNFSF10 TNFSF11 TNNT2 TNNT3 TNRC6C TONSL TOP1MT TOX2 TPD52 TPM1 TRAF5 TRAPPC14 TREM1 TRHDE TRIB1 TRIB3 TRIM14 TRIM2 TRIM29 TRIM47 TRMT1 TRMT9B TRPA1 TRPM8 TRPV2 TRPV4 TSHZ1 TSPAN1 TSPAN7 TTBK2 TTYH1 TUBA1A TUBA1C TUBB2A TUBB3 TUBE1 TUBG1 TUFM TUFT1 TWIST2 TXLNB TXNDC16 TXNIP TYMP TYRO3 UBE2QL1 UCN2 UHRF1 UNC93B1 USP37 UTP14A UTRN VAV3 VCAM1 VCAN VGLL3 VIT VLDLR VPS13A VSNL1 VWF VXN WDFY2 WDR74 WDR81 WFDC1 WFDC3 WNT11 WNT2 WNT5A WNT7B WNT9A WSB1 WWC1 WWC2 WWC3 XAF1 XRCC4 XYLT1 ZBED6 ZBTB7C ZC3HAV1L ZDBF2 ZDHHC23 ZFHX2 ZFP36 ZFPM2 ZGRF1 ZKSCAN8 ZMAT1 ZNF23 ZNF281 ZNF320 ZNF385B ZNF385D ZNF418 ZNF441 ZNF442 ZNF469 ZNF471 ZNF503 ZNF506 ZNF521 ZNF573 ZNF699 ZNF704 ZNF714 ZNF85 ZSWIM4 ZWINT
Column: ADHM-15-0-s004.xlsx-ChDDynvsChD_deg_all-gene_id

Genes (1539): AADAC AASS ABCA1 ABCA5 ABCA7 ABCA8 ABCC2 ABCG1 ABHD14A ABI3BP ABLIM1 ABTB3 ACADVL ACAN ACAP3 ACE ACER2 ACKR3 ACSM3 ACTA2 ACTC1 ACTG2 ACTL10 ACVR2A ACVRL1 ADA ADAM10 ADAM33 ADAMTS16 ADAMTS6 ADAMTSL1 ADAMTSL2 ADAMTSL3 ADAMTSL5 ADARB1 ADAT3 ADGRA2 ADGRG1 ADISSP ADM ADORA1 ADPRHL1 ADRA2A AFAP1L1 AFF3 AGRN AGT AICDA AIM2 AJUBA AK1 AK5 AKAP12 AKAP5 AKAP6 AKAP7 AKR1B1 AKR1B10 AKR1B15 AKR1C1 AKR1C2 ALCAM ALDH16A1 ALDH3A1 ALG3 AMDHD1 AMIGO2 AMN AMZ1 ANGPT4 ANGPTL4 ANGPTL7 ANK1 ANK3 ANKEF1 ANKRD1 ANKRD12 ANKRD13A ANKRD30B ANKRD33 ANKRD33B ANKRD36B ANKRD44 ANKRD61 ANO2 ANPEP ANTXR1 ANTXR2 ANXA10 ANXA3 AOC2 AOC3 AOX1 APBB2 APCDD1L APELA APLN APLNR APOE APOL3 APOL4 APOL6 APOO APRT AQP1 ARC AREG ARFGEF3 ARHGAP18 ARHGAP30 ARHGAP42 ARHGAP44 ARHGAP5 ARHGEF10 ARHGEF19 ARHGEF3 ARHGEF37 ARL17A ARL4A ARNT2 ARRDC4 ARSI ARSL ARVCF ASB16 ASB5 ASGR1 ASNS ASPHD1 ATAD2 ATAD3A ATAD3B ATP10A ATP10D ATP13A1 ATP13A3 ATP1B3 ATP2B1 ATP8B1 ATP8B3 B3GALNT1 B3GALT2 B4GALNT4 BAALC BACE2 BACH1 BARD1 BCL7A BDNF BEGAIN BEND7 BFSP1 BHLHE40 BHLHE41 BMF BMP2 BMP6 BMPER BMPR2 BNC1 BOP1 BPIFB4 BRCA1 BST1 BTAF1 BZW2 C11orf96 C1QL1 C1QTNF1 C1QTNF3 C1orf198 C3 C3orf80 C5orf46 C8B C8orf88 CA9 CACNA1G CACNA1H CACNA2D3 CACNB4 CADM1 CALB2 CALD1 CALY CAMK2A CAMK2N1 CAND2 CAP2 CAPG CAPS CAPS2 CAVIN4 CCBE1 CCDC138 CCDC144A CCDC157 CCDC187 CCDC3 CCDC33 CCDC50 CCDC86 CCL20 CCN1 CCN2 CCN4 CCND2 CCR4 CCSER2 CD160 CD200 CD24 CD274 CD276 CD300C CD320 CD74 CD83 CD9 CDA CDH1 CDH11 CDH15 CDH23 CDK15 CDK5 CDKN1C CDKN2B CDNF CDO1 CDX1 CELSR1 CELSR2 CEMIP CEMIP2 CENPX CFAP69 CGB3 CGB5 CGNL1 CH25H CHDH CHI3L1 CHI3L2 CHL1 CHRD CHRNA7 CHRNA9 CHST1 CHST6 CHST8 CILP CILP2 CIMAP1D CIT CKS2 CLCN2 CLDN1 CLDN4 CLDND2 CLEC12A CLEC12B CLEC1B CLEC2B CLEC2D CLIC4 CLSTN2 CLTCL1 CLU CMTM4 CMTM8 CMYA5 CNKSR2 CNN1 CNTN1 CNTN3 CNTNAP1 CNTNAP2 COBLL1 COL11A1 COL12A1 COL15A1 COL18A1 COL22A1 COL26A1 COL2A1 COL4A1 COL4A3 COL4A4 COL5A3 COL6A1 COL6A2 COL7A1 COL8A1 COL8A2 COL9A2 COLEC12 COMTD1 COPS8 COQ8A CORIN COTL1 COX16 COXFA4L3 CPED1 CPNE9 CPPED1 CPT1A CPXM2 CRACDL CRACR2A CREB5 CREG2 CRIM1 CRTAC1 CRTAM CRYBG1 CRYGS CSF1 CSGALNACT1 CSRP1 CST2 CST6 CTLA4 CTSC CTSW CTU1 CX3CL1 CXCL13 CXCL14 CXCL16 CXCL8 CYB561 CYBA CYP24A1 CYP26A1 CYTH4 CYTL1 DAAM2 DAPK1 DBNDD1 DCLK2 DDAH1 DDX39A DDX54 DEGS2 DEK DENND2A DEUP1 DGKH DGKI DHRS3 DHRS4L2 DIAPH3 DIO1 DIPK2A DKK1 DKK2 DLC1 DLG2 DMD DNAJC12 DNM1 DOC2B DOCK5 DOCK9 DOK6 DOP1A DPEP1 DPYSL4 DRAM1 DRC11 DRD4 DSC2 DSEL DSG2 DSG3 DSG4 DSP DTX4 DUSP1 DUSP2 DUSP4 DUSP6 DUSP8 DYNC1I1 DYNLT2 DYSF ECH1 ECM2 EDIL3 EDN2 EEF1AKMT4 EFHD1 EGFLAM EGLN3 EGR1 EGR3 EIF3CL EIF5A EIF5A2 ELFN1 ELFN2 ELMOD1 ELN ELOVL2 EME2 EMILIN2 EMP3 ENC1 ENOX1 ENPP2 EPB41L4B EPG5 EPGN EPHA4 EPHA5 EPHB1 EPHX1 EPHX2 EPSTI1 ERF ERFE ERG ERMN ESPNL ESYT3 ETFB ETNK2 ETS1 ETV1 EXOSC5 EXTL1 F2R F2RL2 F3 F8A2 FAAH FABP3 FABP5 FADS2 FAHD2B FAM111A FAM131B FAM153A FAM167A FAM171B FAM180A FAM216B FAM43B FASN FBLN5 FBLN7 FBN1 FBN2 FBXL22 FBXO2 FBXO41 FEM1B FER1L5 FER1L6 FERMT1 FERMT2 FGD3 FGD6 FGF14 FGF2 FGF5 FGF7 FGFR2 FGFR3 FGFRL1 FHL1 FHL2 FHOD1 FIBCD1 FIBIN FILIP1L FKBP11 FLG FLRT3 FMN2 FMO1 FNBP1 FNDC5 FNIP2 FOS FOSB FOXC1 FOXD4L1 FOXN2 FOXN3 FOXO1 FRAS1 FRAT1 FRMD4B FRMPD4 FRRS1L FRY FRZB FSCN2 FSD1 FSTL1 FSTL3 FXYD5 FZD4 FZD8 G0S2 G6PD GABRA3 GABRE GADD45B GALM GALNT16 GALNT3 GALNT6 GALNT9 GAP43 GARRE1 GAS6 GBP1 GCH1 GCLC GCNT3 GDF6 GDNF GDPD2 GFAP GFPT2 GFRA1 GFUS GIPR GJA5 GJB5 GLIPR1 GLRB GLS GNB4 GNG2 GNG4 GNG7 GOLGA6L10 GOLGA6L9 GOLGA7B GOLGA8H GOLGA8J GOLGA8M GOLGA8N GOLGA8O GOLGA8Q GOLGA8R GOLM1 GPAT3 GPC4 GPCPD1 GPER1 GPR17 GPR176 GPR183 GPRC5B GPRC5C GPX1 GPX4 GRAMD2B GREM2 GRIA1 GRIK2 GRIK4 GSC GSTM5 GUCY1A1 GUCY1B1 GXYLT2 H1-2 H2AC6 H2BC11 H2BC12 H2BC21 H2BC5 H4C8 H4C9 HAAO HACD1 HAPLN1 HAS3 HBEGF HDAC9 HECW1 HEG1 HES2 HEY2 HHIPL2 HID1 HIPK3 HIVEP2 HKDC1 HLA-B HLA-F HM13 HMCN2 HMGA1 HNRNPM HOMER2 HOXA2 HOXA3 HOXA4 HOXA5 HPDL HPS5 HS6ST1 HS6ST2 HSD17B6 HSD3B7 HSPA12B HSPA1A HSPA1B HSPA6 HSPB7 HSPG2 HTR2A HTR7 HTRA1 HTRA3 HYLS1 HYPK IBSP ICAM1 ICAM5 ID1 IFI44L IFNA1 IFT80 IGFBP2 IGFBP3 IGFBP6 IGFBPL1 IGFL2 IGFN1 IGSF9B IHH IL13RA2 IL17D IL1RAP IL31RA IL32 IL34 IL6 IL6ST IL7R INAFM2 INHBB INHBE INMT INSC INSRR INTU IP6K3 IRAG1 IRF5 IRS1 IRS2 ISLR ISYNA1 ITGA10 ITGA11 ITGA3 ITGA9 ITGAV ITGB1 ITGB2 ITGB8 ITIH3 ITIH5 ITPKA JAM2 JPH2 JPH3 JUNB JUP KCNAB1 KCND3 KCNE1 KCNE4 KCNH1 KCNJ15 KCNJ2 KCNK1 KCNK12 KCNK3 KCNMB1 KCNMB4 KCNN4 KCNS3 KCNT2 KCTD11 KCTD16 KDM1B KDM7A KIAA0040 KIAA0930 KIAA1549 KIAA1549L KIAA1958 KIF13B KIF18A KIF26B KIF5A KIRREL3 KITLG KLF17 KLF5 KLHL11 KLHL17 KLHL23 KLHL30 KLHL31 KLRC2 KREMEN1 KRT14 KRT16 KRT17 KRT34 KRT75 KRT79 KRT86 KSR1 KY KYNU LAMA1 LAMA2 LAMB3 LAMC1 LAMC2 LATS2 LBHD1 LDB3 LDLRAD2 LDLRAD4 LEFTY2 LEP LEPR LETM2 LGMN LGR6 LHX9 LIF LIFR LIMA1 LIMCH1 LIMS2 LIN7A LIPC LIPG LITAF LMO2 LMO7 LMOD1 LOXL1 LOXL2 LOXL4 LPO LRATD2 LRFN4 LRP4 LRP5 LRRC17 LRRC32 LRRC45 LRRC61 LRRK2 LRRN3 LSAMP LSM11 LSMEM1 LY6E LYPD1 LYPD6B LYSMD2 MACROD2 MACROH2A2 MAD1L1 MAFF MAGED4B MAGEL2 MAGI2 MALL MAMDC2 MAML3 MAMLD1 MAOA MAOB MAP2K6 MAP3K1 MAP3K5 MAP3K7CL MAP3K8 MAPK15 MAPK8IP1 MARCHF4 MARVELD3 MASP1 MATCAP2 MATN3 MATR3 MBP MCAM MCHR1 MCTP1 MDFI MDGA1 MDK MED13L MEGF10 MEGF6 MELTF MEST MET METRN METTL27 MFAP5 MGARP MGAT3 MGP MGST1 MICAL3 MICALL2 MID1IP1 MILR1 MINDY2 MKI67 MKX MLPH MME MMP10 MMP11 MMP13 MMP24 MMP3 MNDA MOSPD2 MOXD1 MPDZ MPP7 MPV17L MPZL3 MRAS MRPL12 MT-ATP6 MT-ATP8 MT-CO1 MT-CO2 MT-CO3 MT-CYB MT-ND1 MT-ND2 MT-ND3 MT-ND4 MT1E MT1F MT1G MT1X MTSS2 MXRA5 MYBL1 MYC MYCT1 MYEF2 MYH7B MYL10 MYL4 MYL9 MYLIP MYLK MYO7A MYOCD MYOZ1 MYPN N4BP2L1 NAALADL2 NACAD NALCN NBEAL1 NBL1 NCAM1 NCR3LG1 NDFIP2 NDNF NDRG4 NDST1 NECTIN4 NEDD4 NEDD9 NEFH NEIL1 NEK7 NES NET1 NEXN NFAT5 NFE2 NFIB NGEF NGF NHSL2 NIBAN1 NIM1K NIPSNAP3B NKD1 NKX3-1 NLGN1 NLRC5 NLRP10 NOC2L NOG NOTUM NOX4 NPAS1 NPAS2 NPNT NPR3 NPTX1 NPTX2 NPTXR NPW NR3C2 NR4A2 NRG1 NRXN3 NTF3 NTM NTNG1 NTRK1 NTRK2 NTRK3 NUAK1 NUAK2 NUDT14 NXPH3 OAF OGFRL1 OLFML1 OPN1SW OPN3 OR10A6 OSBPL8 OSR1 OTOGL OXTR P2RX5 P3H2 PADI1 PADI2 PAG1 PAK3 PAK4 PALM PALMD PAMR1 PANX2 PANX3 PARD3B PASK PBX4 PCDH1 PCDH10 PCDHGC4 PCED1B PCOLCE PCOLCE2 PCSK9 PCYT2 PDE11A PDE1A PDE1C PDE5A PDGFRA PDGFRL PDK4 PDLIM3 PDLIM5 PDZD4 PDZRN4 PEAK1 PECAM1 PENK PERM1 PEX5L PFKFB4 PGA5 PGD PGGHG PHACTR2 PHEX PHF20L1 PHLDA1 PHLDA2 PHLDB2 PHLPP2 PHOSPHO1 PI16 PIEZO2 PIK3AP1 PIK3R3 PIP5KL1 PITX2 PKDCC PKM PKN3 PKNOX2 PLA1A PLA2G4A PLAC9 PLAUR PLCB1 PLCD3 PLCE1 PLEK2 PLEKHA7 PLEKHG3 PLEKHG4 PLEKHH2 PLEKHN1 PLEKHS1 PLN PLPP2 PLPPR4 PLTP PLXDC1 PLXDC2 PLXNA4 PMAIP1 PMCH PNMA8B PNPLA3 PODN POLD2 POSTN POU5F1 PPL PPP1R13L PPP1R14A PPP4R4 PQBP1 PRELP PREX1 PRG4 PRKAA2 PRKAR2B PRKCI PRKG1 PRL PROB1 PROC PROCR PRR36 PRR5L PRRX1 PRSS12 PRSS3 PRTG PRXL2A PSCA PSD PSD2 PSD4 PSG4 PSMB9 PTCH2 PTGDS PTGER2 PTGER4 PTGFR PTGIR PTGIS PTH1R PTHLH PTPRD PTPRG PTPRJ PTPRK PTPRN PTTG1 PTX3 PYCARD PYCR3 QPCT QPRT RAB11FIP1 RAB11FIP2 RAB13 RAB27B RAB3B RAB3IP RAB7B RAC2 RAC3 RAD54L RAET1G RAI14 RAMP1 RANBP3L RAP1GAP2 RAPGEF5 RAPH1 RARB RARG RARRES2 RASA1 RASD1 RASD2 RASEF RASGEF1A RASGRF2 RASGRP2 RASIP1 RASL10B RASSF10 RASSF2 RASSF3 RBM24 RBM47 RBMS3 RBP1 RBPJ RCAN1 RCL1 RCN3 RDH10 RECK RECQL4 REEP6 REPS2 RETREG1 RFLNA RFX8 RGL3 RGMA RGPD2 RGPD3 RGS13 RGS2 RGS4 RHBDL2 RILP RIMKLB RIMS1 RIN1 RINL RIPK3 RIPOR2 RNF125 RNF144A RNF150 RNF152 RNF169 RNF212 RNF227 RNF38 ROBO2 ROR1 RORA ROS1 RPL22L1 RPP25 RPP40 RPS6KA1 RPS6KA2 RPUSD1 RRAD RRM2 RSPO3 RTKN RTN4RL1 RUMY1 RUNX1T1 S100A10 S100A2 S100A3 S100A4 S1PR1 S1PR3 S1PR5 SAA1 SACK1H SALL1 SAMD12 SAMD4A SAPCD2 SAXO1 SBSN SCARA5 SCARF1 SCD SCG2 SCGB3A2 SCHIP1 SCN8A SCN9A SCRG1 SCT SCUBE2 SCUBE3 SDC1 SDC3 SDK2 SEC11C SEL1L SEL1L3 SELENBP1 SELPLG SEMA3B SEMA3C SEMA3F SEMA4B SEMA5A SEMA7A SEPTIN11 SEPTIN4 SEPTIN9 SERAC1 SERPINA1 SERPINA5 SERPINB7 SERPINB9 SETBP1 SEZ6L2 SFRP1 SGK1 SGPP2 SH2D2A SH3BGRL3 SH3BP1 SH3PXD2A SH3RF3 SHC2 SHC3 SHC4 SHF SHOX SHROOM3 SIGLEC15 SIRPA SKIDA1 SLA SLC12A1 SLC14A1 SLC14A2 SLC16A7 SLC17A7 SLC19A2 SLC1A7 SLC20A1 SLC22A15 SLC22A23 SLC22A3 SLC25A10 SLC25A22 SLC26A6 SLC26A9 SLC28A3 SLC29A1 SLC29A2 SLC29A3 SLC2A12 SLC2A5 SLC30A2 SLC33A2 SLC35E4 SLC35F2 SLC38A1 SLC38A3 SLC38A5 SLC44A3 SLC45A1 SLC46A3 SLC4A11 SLC4A4 SLC4A7 SLC5A12 SLC5A3 SLC6A1 SLC6A17 SLC6A6 SLC6A7 SLC6A9 SLC7A8 SLC8A1 SLCO4C1 SLFNL1 SLIT2 SMAD3 SMAD6 SMAD9 SMCO2 SMIM11 SMIM24 SMIM43 SMIM5 SMOC1 SMOC2 SMOX SNAI1 SNAP25 SNCG SNED1 SNTB1 SNX30 SOCS3 SORBS1 SORT1 SOWAHB SOWAHC SOX12 SOX5 SOX9 SP4 SP6 SP7 SPATC1L SPIN4 SPINK1 SPINT1 SPINT2 SPON2 SPP1 SPR SPRY2 SPTB SPTLC3 SREBF1 SRPX SSPN ST6GALNAC4 ST6GALNAC5 STAB1 STAP2 STARD8 STAT4 STC1 STC2 STK33 STMN1 STMN3 STRA6 STRBP STX1A STXBP5 STXBP6 SURF2 SVEP1 SYDE2 SYNDIG1 SYNE1 SYNE2 SYNM SYNPO2 SYT13 SYT14 SYTL5 TACSTD2 TAF4B TAFA5 TAGLN TAL1 TAT TBC1D12 TBXAS1 TC2N TCEA3 TCF7L1 TDRP TECR TECTB TEK TENM2 TENT5C TES TET1 TFEB TGFA TGFB3 TGFBR2 TGM2 THBS1 THBS2 THEMIS THNSL2 THSD4 TIMP3 TIMP4 TINAGL1 TKT TLCD1 TLE3 TLL1 TLL2 TLR4 TM4SF1 TM4SF20 TM6SF2 TM7SF2 TMEM100 TMEM108 TMEM131L TMEM132B TMEM150C TMEM158 TMEM164 TMEM177 TMEM178A TMEM198 TMEM217 TMEM233 TMEM26 TMEM37 TMEM51 TMEM63C TMEM86A TMEM92 TMIE TMT1A TMT1B TMTC1 TMTC2 TNFRSF11B TNFRSF18 TNFRSF19 TNFRSF21 TNFRSF9 TNFSF10 TNFSF11 TNNT2 TNNT3 TNRC6C TONSL TOP1MT TOX2 TPD52 TPM1 TRAF5 TRAPPC14 TREM1 TRHDE TRIB1 TRIB3 TRIM14 TRIM2 TRIM29 TRIM47 TRMT1 TRMT9B TRPA1 TRPM8 TRPV2 TRPV4 TSHZ1 TSPAN1 TSPAN7 TTBK2 TTYH1 TUBA1A TUBA1C TUBB2A TUBB3 TUBE1 TUBG1 TUFM TUFT1 TWIST2 TXLNB TXNDC16 TXNIP TYMP TYRO3 UBE2QL1 UCN2 UHRF1 UNC93B1 USP37 UTP14A UTRN VAV3 VCAM1 VCAN VGLL3 VIT VLDLR VPS13A VSNL1 VWF VXN WDFY2 WDR74 WDR81 WFDC1 WFDC3 WNT11 WNT2 WNT5A WNT7B WNT9A WSB1 WWC1 WWC2 WWC3 XAF1 XRCC4 XYLT1 ZBED6 ZBTB7C ZC3HAV1L ZDBF2 ZDHHC23 ZFHX2 ZFP36 ZFPM2 ZGRF1 ZKSCAN8 ZMAT1 ZNF23 ZNF281 ZNF320 ZNF385B ZNF385D ZNF418 ZNF441 ZNF442 ZNF469 ZNF471 ZNF503 ZNF506 ZNF521 ZNF573 ZNF699 ZNF704 ZNF714 ZNF85 ZSWIM4 ZWINT
Column: ADHM-15-0-s004.xlsx-ChDDynvsChD_deg_all-gene_name

Paper: PMC13691407
